Source: Rummagene, which extracts columns of genes from supplementary tables. Genes are given as human symbols even where the study used another organism, and not in the table's order.

Genes (8): PAX6 MSX1 IGF2 AFP ACTC1 GATA4 SOX1 GAPDH
Column: pone.0072823.s001.docx-0-Gene
Caption: System and SYBR green PCR Master Mix (Applied Biosystems). Primers used are listed in **Table S1**  Primers used for qRT-PCR.(DOCX)  Click here for additional data file

Paper: PMC3748041
